Gene lists read by software from the paper's tables and supplementary files (Rummagene). Names were converted to human gene symbols, whatever the organism studied; row order is not kept.

Genes (524): ECSCR PRKG1 CD79B CA9 DIXDC1 PTPRB DYSF CD1D PTGIS SERPINF1 FLI1 CHRDL2 CENPE EBF1 PLAC9 CNRIP1 CCDC3 DKC1 SYT11 CPNE5 FLT4 KIF18A POLD1 LDB2 F10 S1PR1 HEG1 RAMP2 COL18A1 DLC1 CENPA CPED1 SOX17 IGFBP5 KCNJ8 SOD3 TIMP2 TGFB1I1 GUCY1B1 RFLNB ADAMTS4 CLEC14A GPX3 ITGA8 RBPMS GASK1B SGCA RASSF3 F13A1 PGM5 JAM2 C1orf54 PLXND1 SYNPO PPAT GIMAP6 TEK FBLN5 LHFPL6 COL15A1 CREB3L2 CNTNAP1 SPRY4 TMEM273 ARHGAP31 DIPK2B PDLIM3 EPAS1 CRISPLD2 DPYSL2 PLN EDNRB RGS2 NOTCH4 TPM2 SAMD11 LAMA2 RBP7 HLX GAS7 ANGPT2 PSD DDR2 MYLK ABI3BP CRIP2 P2RX1 STARD8 C11orf96 CHST1 CALD1 MAL TGFBR3 CD200 DENND2A ACTA2 MOXD1 PALD1 GNG11 ITGA7 IL3RA PCDH17 CCDC80 LZTS1 EGFL7 SYNM ENPEP HBB NR2F2 GNA14 PXDN TPSB2 FMNL3 ENPP2 MND1 JPH2 FBN1 INHBB TAMALIN NPDC1 SYNPO2 AGT GSN LAMC3 CNN1 PKIG NCAPD2 WFDC1 STS THBS1 FHL1 ITGA9 SHROOM4 PLA2G5 ARHGAP24 ANGPTL1 COL4A2 FLNC ADAMTS10 RGL1 SELP SLCO2A1 ARID5A FRZB PI16 FBXL7 BOC ENO1 TSPAN11 MYCT1 CCL2 ARRB1 NPTX2 LMO2 SCARF1 SELE CSDC2 NR4A1 PCOLCE TACR2 FCN1 ENG COX4I2 PCDH18 KCNMB1 PDGFD TBXA2R PLPP3 TTC28 IRAG1 MEOX1 CALCRL TPSAB1 ARHGEF15 COA6 IL6 AQP1 NHERF2 NXPH3 SPARCL1 PLXDC1 CD93 HIC1 IGFBP7 PAMR1 EMILIN1 NES RND1 DUSP1 DCHS1 SH3RF3 ACKR1 FGF7 ERCC6L ADAM33 F2R CSPG4 TCF21 PMP22 GIMAP7 APOLD1 CXCR4 INSR A2M SORBS2 HSPB8 SPRY1 GPR4 CLIP3 TCF4 TNS2 CHRD ZEB1 TCEAL7 CSRNP1 PDE5A CSF2RB CCL23 EPHA3 SPON1 COL8A1 FSTL1 ESAM SEMA3G CLIC3 PPP1R16B FOXF1 VWF RAN HEYL HSPA12B ICAM2 EFCC1 FAM110D FAM162B ZNF521 LGI4 PCDH12 SOBP MEF2C PTP4A3 CHAC2 POPDC2 NR4A3 GGT5 SLC16A6 MAPRE2 NFATC2 CPXM2 LMOD1 SPNS2 PPP1R12B CCDC69 CCN2 SBSPON MCAM SORBS1 HSPB7 P2RY8 SCARA5 LIMS2 RHOJ PTGER2 MAP1A KDR VIM CACNA1H COL14A1 ROBO4 GPI PDE4B IFFO1 CFD THY1 TM4SF18 PLEKHO2 GABRD GADD45B NPR2 PDGFRA TSC22D3 PDGFB CLEC1A PLPP7 DCLK2 ACVRL1 VASH1 PRICKLE2 FGFR1 MEDAG CSRP1 CLDN5 PLA1A NFATC1 EFHD1 NEXN LRRC32 ANGPTL2 OLFML1 CTSG RASD1 C2CD4B ENTPD1 C7 EDNRA IL1R1 TSHZ3 ITIH5 CBX7 CD34 HSPB6 ADARB1 EML1 ADCY5 IFITM2 ADAMTSL2 ADGRF5 SHANK3 INMT VASN CASQ2 DAAM2 HJURP P4HA3 TIE1 ACOX2 MSRB3 MGP AOC3 GJA5 MRGPRF NPR1 ADAMTS9 ADAMTS1 CCN1 FBXL22 KLF2 PDE2A COL4A1 DES HAND2 PLPP1 STAB1 APLNR IGFBP4 FAM107A ADGRL4 ITGA1 CD248 FOSB NUP62CL HPSE2 FGD5 CDCA7 NFATC4 EGFLAM RBPMS2 HEPH FAM43A HPRT1 TPM1 TMEM237 ERG NAA20 ZBTB47 CDH5 GPIHBP1 SASH1 PPP1R14A TNXB IL6ST ATP8B2 LMCD1 TMEM88 SOX18 RPS6KA2 CDH11 GRK5 EGR3 ITM2A REM1 NR2F1 JCAD MFNG BCL6B RCSD1 PRUNE2 LATS2 PECAM1 SH2B3 RGCC GPRASP1 ELMO1 ADRA2A F2RL3 ARHGEF17 JAM3 CCR4 CBX6 PROS1 PLVAP GNG2 CYGB SMOC2 APOD PRELP RASL12 ZEB2 SLIT2 GIMAP8 VCAM1 TNS1 VWA1 MYH11 RASGRP2 CYTL1 SEMA6B FAM167B UTRN CTIF MFAP4 PTGDS GYPC MMP19 FXYD6 PODN LAMA4 CPA3 ANXA6 CGNL1 SPARC UBA6 KCNE4 ZNF423 GNG7 FERMT2 FOXS1 DLL4 RAMP3 HIGD1B VSTM4 CHN1 PDGFRB SLIT3 TGFBR2 INPP5A HSPG2 PSRC1 LAMB2 LRRN4CL ADGRA2 HSD11B1 SMTN BDKRB2 TAGLN C1QTNF1 FGF2 GIMAP1 MAP1B SLC2A3 PARM1 TICRR TPI1 CCL19 TMEM119 ADH1B COL6A3 RGS5 PDK4 ZCCHC24 ZFP36 NEIL3 LYVE1 KANK3 CXCL12 NID2 MYL9 FMOD RHOB CSGALNACT1 CYYR1 GEM CDCA4 EMCN HYAL2 KANK2 SYDE1 FZD4 ALPK3 ACTC1 CAVIN2 MYADM DACT3 PAICS DCN SUSD2 STARD13 STC1 ACTG2 NOS3 BGN SH2D3C FLT1 RCAN2 COX7A1 GIMAP4 TSPAN18 KLF9 ELN ACE CLEC3B CRYAB GJA4 MMRN2 HBA2 RAI2 MGLL TRAK2 CH25H OGN RCAN1 FILIP1L TMEM204 GALNT15
Column: Table_1.xlsx-Sheet1-Supplementary_table_1_Endothelial_cell_related_genes_based_on_EPIC
Caption: Figure 1 shows the workflow of our study. **Supplementary Table 1**  Click here for additional data file

Paper: PMC10070733
